Gene lists read by software from the paper's tables and supplementary files (Rummagene). Names were converted to human gene symbols, whatever the organism studied; row order is not kept.

Genes (8): CD34, CD14, NT5E, THY1, PTPRC, ITGAM, CD19, ENG
Column: ijms-23-02568.nxml--Gene_Name
Caption: osteoblasts [32,38]. This inconsistency is also supported by our quantitative protein data shown in **Table 2**  Protein expression values of CD markers that have been defined by the International Society of Cellular Therapy for MSC classification. (+) defined high protein expression in MSCs; (-) defined low expression in MSCs. (CV, coefficients of variation; q-value, adjusted post-hoc p-value; Log2FC, logarithm of fold change)ENGNT5ETHY1PTPRCCD34CD14ITGAMCD79aCD19HLA-DR

Paper: PMC8910760
